Paper: PMC13554088
Gene lists read by software from the paper's tables and supplementary files (Rummagene). Names were converted to human gene symbols, whatever the organism studied; row order is not kept.

Column: 42003_2026_10284_MOESM5_ESM.xlsx-Fig_4-index
Genes (8): BNIP3 BNIP3L FUNDC1 LAMP1 MAP1LC3A PINK1 TOMM20 VDAC1
